Source: Rummagene, which extracts columns of genes from supplementary tables. Genes are given as human symbols even where the study used another organism, and not in the table's order.

Genes (1856): ABCA1 ABCA4 ABCB6 ABHD5 ABLIM1 ABLIM2 ABLIM3 ABRA ACAT1 ACAT2 ACE ACE2 ACER3 ACKR1 ACKR3 ACOD1 ACOT12 ACOX1 ACSL1 ACTL6A ACTN4 ACTR2 ACVR1 ACVR1C ACVR2B ACVRL1 ADAM10 ADAM12 ADAM15 ADAM32 ADAM8 ADAMTS13 ADAMTSL2 ADCY1 ADCY2 ADCYAP1 ADCYAP1R1 ADGRE2 ADGRL2 ADH5 ADIPOQ ADORA2A ADORA2B ADRA1A ADRA1B ADRA1D ADRA2B AEBP1 AGAP2 AGER AGL AGMAT AGTR1 AHCY AHNAK AHR AIM2 AIRE AKAP1 AKIRIN2 AKR1B1 AKR1B10 AKT1 ALDH1A2 ALDH3A1 ALDH3A2 ALKBH5 ALOX5 AMBN AMER1 AMOT AMOTL1 AMOTL2 ANG ANGPT1 ANLN ANO1 ANTXR1 ANTXR2 ANXA1 ANXA2 ANXA5 AP1M1 AP2A2 AP2M1 APAF1 APBB1 APC APEX1 APH1A APOA1 APOBEC3B APP AR AREG ARF1 ARG1 ARG2 ARHGAP1 ARHGAP21 ARHGEF11 ARHGEF2 ARID1A ARID1B ARID5B ARIH1 ARL13B ARL3 ARL5B ARL6IP1 ARMC10 ARTN ASAH1 ASCL1 ASCL2 ASGR1 ASXL1 ASXL2 ATAD2 ATE1 ATF1 ATF2 ATF3 ATG2B ATG5 ATIC ATN1 ATOH7 ATOX1 ATP2A2 ATP2B2 ATP6V0A1 ATP6V1C2 ATP7B AXL AZGP1 BACE1 BAD BAG1 BAG6 BAHCC1 BAIAP2L1 BAMBI BANP BATF2 BBS2 BCAP31 BCAR1 BCAR3 BCL11B BCL2 BCL2L12 BCL3 BCL6 BCLAF1 BCOR BDNF BEST4 BGLAP BGN BHMT BICD2 BIRC5 BLACAT1 BLK BLM BLVRA BMP10 BMP7 BMPR1A BMPR1B BOP1 BPI BPNT1 BRAF BRCA1 BRCA2 BRD2 BRF1 BRIP1 BSG BTG2 BTNL2 BTRC BUB3 BUD31 C1QL1 C3AR1 CABLES1 CACNA1A CACNA1C CALB1 CALCA CALCB CALCOCO1 CALCR CALR CAMK4 CAMKK2 CANX CAPN6 CAPNS1 CARD8 CARD9 CASP1 CASP3 CASP4 CASP7 CAV1 CAV2 CAVIN1 CBFB CBL CBLC CBX7 CCAR1 CCBE1 CCDC12 CCDC62 CCDC88C CCK CCL15 CCL2 CCM2 CCN3 CCN4 CCN5 CCN6 CCNA2 CCND2 CCNDBP1 CCNH CCNI CCT5 CD14 CD163 CD2 CD24 CD27 CD274 CD276 CD5 CDC25B CDC27 CDC73 CDCA2 CDCP1 CDH1 CDH13 CDH16 CDH2 CDH5 CDHR1 CDK1 CDK2 CDK20 CDK5R1 CDK5R2 CDK5RAP2 CDK9 CDKN1A CDKN2A CDR2 CDT1 CDX2 CEACAM1 CEBPA CEL CELA1 CELA2A CELA3B CERT1 CFB CFD CFHR3 CFI CFL1 CFLAR CGGBP1 CHADL CHD5 CHEK2 CHI3L1 CHRM3 CHRNA4 CHRNA5 CHRNA7 CIDEC CIITA CINP CIP2A CISH CLASP2 CLCA2 CLDN1 CLDN2 CLDN5 CLDN7 CLEC11A CLEC12A CLEC2A CLEC4A CLEC4M CLIC4 CLIP1 CLOCK CLPP CLTC CLU CLUH CMTR1 CNOT3 CNOT7 CNPY2 CNR1 CNR2 CNTF COL18A1 COL1A1 COL1A2 COL4A3 COL9A1 COLEC12 COLGALT2 COLQ COMP COP1 COPS5 CORO6 COX6A2 CPE CPSF3 CPXM1 CREB1 CREM CRISP3 CRK CRKL CRLF1 CRTAP CRTC2 CRYAB CSF3 CSK CSNK1A1 CSNK1E CSNK2A1 CTBP1 CTBP2 CTCF CTF1 CTH CTNNAL1 CTNNBIP1 CTPS1 CTSD CTSK CTSS CUEDC2 CUL4A CUL9 CUX1 CX3CL1 CX3CR1 CXADR CXCL10 CXCL2 CXCL3 CXCL8 CXCR2 CXCR3 CXCR4 CXXC1 CXXC4 CYBA CYFIP1 CYLD CYP11A1 CYP19A1 CYP1A1 CYP1A2 CYP1B1 CYP27A1 CYP27B1 CYP2C9 CYP7A1 CYP8B1 DAB1 DAB2 DACH1 DACT1 DACT3 DAPK3 DAXX DCN DCSTAMP DCTN4 DDIT3 DDIT4 DDX24 DDX3X DDX4 DDX5 DEPTOR DESI2 DGAT2 DGKE DGUOK DHCR24 DHX29 DHX8 DHX9 DICER1 DIO2 DIRAS2 DIRAS3 DKC1 DLGAP1 DLL1 DLL3 DLL4 DLX2 DMD DMPK DMTF1 DNAH8 DNAJA2 DNAJB4 DNAJB6 DNASE1L3 DNMT3A DNMT3B DNMT3L DPH1 DPP4 DPP9 DPYSL2 DR1 DSTYK DUOX2 DUSP1 DYNC1H1 DYNLL1 DYNLRB1 DYRK1A DYSF E2F2 E2F5 ECM1 ECSIT ECT2 EDNRA EEF1A1 EEF1G EEF2K EFEMP1 EFNA1 EFNA2 EFNA3 EFNA4 EFNA5 EGFL7 EGR2 EGR3 EHD1 EHF EID2 EIF2B1 EIF2B5 EIF2S1 EIF3I EIF4EBP1 EIF4EBP2 EIF4G2 EIF4H EIF5A EIF6 ELANE ELAVL1 ELAVL3 ELK1 ELK3 ELL ELOA ELOVL3 ELP1 EMP2 EN1 ENPP1 ENTPD2 ENTPD5 EOMES EPCAM EPHA2 EPHX2 EPO EPOR ERAP1 ERBB2 ERBB3 ERBB4 ERBIN ERCC1 ERCC6 ERN2 ESR1 ESR2 ETV4 ETV5 ETV7 EXOC3L1 EXT1 EYA4 EZH2 F10 F13A1 F2RL1 F3 F7 FA2H FAAH FABP3 FAF1 FAIM FAIM2 FAM117B FAM120B FAM3B FANCA FANCD2 FAS FASTKD4 FAT1 FBF1 FBN1 FBXL12 FBXL17 FBXO31 FBXO4 FBXO45 FCGR2B FECH FEM1A FEV FFAR3 FGB FGF1 FGF10 FGF12 FGF13 FGF19 FGF21 FGF4 FGF8 FGF9 FGFR1 FGFR2 FGFR3 FGFR4 FH FHIT FKBP5 FKBPL FLOT1 FLT1 FLT3 FNDC3B FNIP1 FOLR1 FOS FOSB FOSL1 FOXA1 FOXA2 FOXD1 FOXF1 FOXF2 FOXG1 FOXK2 FOXL2 FOXO1 FOXO3 FOXO4 FOXP3 FSCN1 FSTL3 FTO FYN FZD4 GAB2 GAB3 GABARAP GABARAPL1 GABARAPL2 GADD45G GALR1 GALR2 GAPDH GART GAS1 GAS2L3 GAS6 GAST GATA2 GATA3 GATA4 GATA6 GBP2 GCH1 GCLM GCN1 GDF10 GDF11 GDF15 GDNF GFM1 GFPT2 GH1 GHR GHRHR GIPC1 GJA1 GJB2 GLA GLI1 GLI2 GLI3 GLIPR2 GMNC GNA14 GNA15 GNAS GNAZ GNB1 GNB2 GNL1 GNL2 GNL3L GNMT GOLM1 GPBAR1 GPC3 GPC6 GPD1 GPI GPLD1 GPNMB GPR119 GPR15LG GPR174 GPR35 GPR4 GPX1 GRIN1 GRK3 GRN GRPR GSE1 GSK3B GSTO1 GTF2I GTPBP4 GUCY2F GUSB HAS3 HASPIN HAVCR1 HBB HBEGF HBP1 HDAC1 HDAC2 HDAC3 HDAC4 HDAC5 HDAC6 HDAC7 HDAC8 HECTD2 HES1 HES6 HEXIM1 HEY1 HFE HHEX HIC1 HINT2 HIPK2 HJURP HLTF HLX HMGA1 HMGB2 HMOX1 HNF1B HNF4A HNRNPA2B1 HNRNPAB HNRNPD HNRNPK HNRNPU HOXA10 HOXA4 HOXA5 HOXA9 HOXB13 HOXB8 HOXC8 HOXD10 HOXD3 HP1BP3 HPGD HPS1 HRAS HRH3 HSD11B1 HSF1 HSPA5 HSPA9 HSPB2 HSPB3 HSPB6 HSPB8 HSPG2 HTATIP2 HTR1E HTT HUWE1 HYAL1 ICAM1 ICMT ID1 ID2 ID3 ID4 IDH1 IDH2 IFI30 IFIT1 IFNA10 IFNA16 IFNA21 IFNA5 IFNA6 IFNA7 IFNA8 IFNAR2 IFNB1 IFNG IFNGR1 IFNK IFNL2 IFNL4 IFNLR1 IFT80 IGF2 IGF2BP1 IGF2BP2 IGF2BP3 IGFBP2 IGFBP3 IGFBP5 IGFBP7 IGL IHH IKZF4 IL10 IL10RA IL11 IL11RA IL12A IL12B IL17B IL17F IL17RC IL1B IL1R1 IL20RA IL25 IL27RA IL2RG IL36A IL36G IL6ST ILF3 ILK ILKAP IMMP2L IMMT ING2 ING3 ING4 ING5 INHA INHBB INPP5D INS INTS11 IPMK IRAK1 IRAK3 IRAK4 IRF4 IRF8 IRF9 IRS1 IRX2 ISG15 ISLR ISX ITGA11 ITGA5 ITGAM ITGB1 ITGB1BP1 ITGB4 JADE1 JAM3 JARID2 JDP2 JMJD1C JMJD6 JPT2 KAT2B KAT7 KCNE3 KCNIP3 KCNJ12 KCNK13 KCNK2 KCNK9 KCTD9 KDM1A KDM2B KDM4A KDM4B KDM4D KDM6B KDM7A KEAP1 KHDRBS2 KIF18B KIF23 KIF3A KIF4A KIT KL KLF10 KLF16 KLF17 KLF2 KLF5 KLF7 KLHL2 KLK10 KLK4 KLKB1 KLRC1 KLRC2 KMT2D KPNA1 KPNA2 KRAS KRT10 KRT17 KRT5 LACTB LAMB2 LAMP2 LAPTM5 LASP1 LBP LCN2 LCOR LDB1 LDB2 LDHA LDLR LECT2 LEF1 LEO1 LEP LEPR LGALS1 LGALS9 LGR4 LIF LILRB1 LIPA LIPE LLGL2 LMNA LMNB1 LMO2 LPA LPXN LRBA LRIG2 LRP1 LRP1B LRP4 LRP6 LRP8 LRPAP1 LRRC8A LRRC8E LRRFIP2 LSS LTBR MACROH2A1 MAFA MAFB MAGEA4 MAGED1 MAML1 MAML2 MAML3 MAP2K2 MAP2K4 MAP2K5 MAP2K6 MAP2K7 MAP3K5 MAP7D3 MAPK1 MAPK11 MAPK8 MAPK9 MAPKAP1 MAPKAPK2 MAT2A MAT2B MAZ MBTD1 MC1R MC3R MCF2 MCF2L MCM10 MCOLN1 MCRS1 MDM2 MDM4 MECOM MECP2 MED15 MED16 MED28 MELK MEMO1 MEN1 MERTK METTL1 METTL14 METTL16 METTL4 MEX3A MGAT4A MGLL MGP MIB1 MIB2 MIF MKI67 MKNK2 MLST8 MMP14 MMP2 MMP9 MMUT MOAP1 MORC2 MOV10L1 MRAS MRPS18B MRTFA MSI2 MSR1 MSRA MST1 MST1R MSTN MSX2 MTA1 MTA2 MTDH MTO1 MTOR MTTP MTUS1 MUC1 MUC4 MUCL1 MUS81 MVP MYADM MYB MYBPC3 MYC MYCN MYH6 MYH9 MYL2 MYL9 MYOCD MYOG MYPN N4BP2L2 NAB2 NAE1 NAMPT NANOG NASP NBEAL2 NBN NCAPG NCOA1 NCOA4 NCOR1 NCOR2 NCR2 NDRG1 NDRG2 NDRG3 NDUFAF3 NDUFB2 NDUFS1 NEDD4 NEDD9 NEK10 NEK4 NEK6 NEK7 NEK8 NELFB NET1 NEU3 NEUROD4 NEUROG1 NF1 NF2 NFATC1 NFATC4 NFIB NFIX NFKB2 NFKBIA NFKBIZ NFYA NFYB NGEF NGFR NGLY1 NHERF2 NHLH2 NIBAN2 NKX2-1 NKX2-3 NKX3-2 NLGN1 NLK NLRP12 NLRP2 NLRP3 NLRX1 NME1 NME3 NOC2L NOD2 NODAL NOP58 NOS2 NOS3 NOSTRIN NOTCH1 NOTCH2 NOTCH4 NOX1 NPPA NPSR1 NR1H2 NR1H3 NR1H4 NR1I2 NR2C2 NR2E1 NR3C1 NR3C2 NR4A1 NR4A3 NRAS NRG2 NRP2 NSA2 NSD2 NSD3 NSRP1 NSUN6 NTF4 NTRK1 NTRK2 NTRK3 NUCKS1 NUCLEOLIN NUDT16L1 NUDT22 NUMB NUMBL NUP205 OAT OCLN OGA OGT OLA1 OLFM2 OLR1 OMP OPTN OR51E1 ORAI1 ORAI3 ORMDL3 OSCAR OSM OSMR OTUB1 OTUD1 OTX2 OVOL1 P2RX4 P2RY4 PAFAH1B1 PAFAH2 PAGR1 PAK1 PAK2 PAPPA PARK7 PARP10 PARP14 PAX3 PAX5 PAX6 PAX7 PAXIP1 PBRM1 PCBP2 PCBP4 PCM1 PCSK9 PCYT2 PDCD10 PDE1C PDE3A PDE6B PDHA1 PDIA3 PDLIM1 PDLIM2 PDPK1 PDX1 PDZD2 PELP1 PEMT PER1 PER2 PES1 PEX2 PF4 PFKP PFN1 PGAM1 PGF PGR PGRMC1 PHACTR1 PHF1 PHF6 PHIP PHYH PIAS1 PIERCE1 PIK3C3 PIK3CA PIK3CG PIK3R2 PIKFYVE PILRA PIWIL2 PKD1 PKM PKNOX2 PLA2G2E PLA2G4A PLA2R1 PLAAT3 PLAAT4 PLAC1 PLAC8 PLAT PLAU PLAUR PLCG1 PLCG2 PLEK2 PLIN1 PLIN2 PLK1 PLK2 PLK3 PLK4 PLOD1 PLSCR1 PLXDC2 PML PMM2 PMP22 PMS2 PMVK PNO1 PNPLA2 PODXL POLDIP2 POLDIP3 POLE2 POLG2 POLR2A POLR3G POMC PON1 PON3 POR PORCN POU2AF1 POU2F1 POU5F1 PPARA PPARD PPARG PPARGC1A PPARGC1B PPIB PPID PPIG PPM1D PPM1E PPP1R13B PPP1R14B PPP1R18 PPP2CA PPP3CA PPP5C PPRC1 PRAME PRCC PRDM1 PRDM16 PRDM4 PRDX2 PRDX4 PRDX6 PREB PRELP PRF1 PRKAA1 PRKAA2 PRKACA PRKACB PRKAR1A PRKAR2A PRKCB PRKCH PRKCI PRKCQ PRKCZ PRKDC PRKG1 PRKN PRLR PRMT2 PRMT7 PROC PROCR PRPF19 PRR11 PSEN1 PSEN2 PSENEN PSMB9 PSMC1 PSMC3IP PSMD10 PSMD4 PSPH PTBP3 PTEN PTGER3 PTGER4 PTGES PTGS1 PTGS2 PTHLH PTK2 PTK2B PTOV1 PTP4A1 PTPMT1 PTPN11 PTPN2 PTPN23 PTPN6 PTPRC PTPRD PTPRF PTPRJ PTPRU PTS PTTG1 PTTG1IP PVALB PXN PYGL PYHIN1 QKI RAB11FIP1 RAB27A RAB4A RAB7B RABGEF1 RAC2 RAC3 RACK1 RAD21 RAD51 RAD9A RADIL RAE1 RAG1 RAG2 RAI14 RALB RALGDS RAMP3 RANBP3L RAP1A RAP1GAP RAPGEF4 RARA RARB RARG RASAL3 RASSF1 RASSF3 RASSF7 RB1 RB1CC1 RBBP5 RBBP8 RBCK1 RBM20 RBM3 RBM39 RBM5 RBMS3 RBPJ RCE1 RDH16 RDH8 RECK RELL1 RELN REM2 REST RET RFC4 RFFL RFX5 RFXANK RFXAP RGMA RGMB RGS6 RHBDD1 RHBDD3 RHO RHOA RHOB RHOBTB2 RHOH RIPK1 RLIM RNASEH2A RNASEL RND3 RNF11 RNF111 RNF126 RNF135 RNF144B RNF152 RNF17 RNF187 RNF20 RNF216 RNF31 RNF34 RNMT ROCK1 RORA RORC RPL13A RPL19 RPL37 RPL39 RPL9 RPLP0 RPRD1B RPS19 RPS20 RPS4Y1 RPS6KB2 RRAD RRM2B RRP1B RSU1 RUBCN RUNX1 RXRA RXRB RXRG S100A11 S100A12 S100A4 S100A8 S100A9 S100P S1PR1 S1PR3 SAA1 SAFB2 SALL2 SALL4 SAMD4A SAT1 SATB1 SBDS SCARA3 SCARA5 SCARB1 SCD SCGB1A1 SCGB3A2 SCLY SCML2 SCN1A SCUBE3 SDCBP SDHA SEL1L SELENOK SELENOP SELL SELP SELPLG SEMA3D SEMA6A SEMA6C SEMA7A SENP6 SEPTIN9 SERBP1 SERPINA1 SERPINA6 SERPINB3 SERPINB4 SERPINB7 SERPINE1 SERPINF1 SERPINH1 SERTAD1 SETBP1 SETD2 SETD7 SF1 SF3B4 SFRP1 SFRP4 SFTPA1 SFTPC SGMS2 SGO2 SGPL1 SH2D5 SHARPIN SHC1 SHCBP1 SHOC2 SIDT2 SIN3A SIRT1 SIRT2 SIRT4 SIRT6 SKI SKIL SKP2 SLC12A6 SLC13A1 SLC13A5 SLC17A6 SLC1A5 SLC22A5 SLC25A13 SLC26A1 SLC29A1 SLC2A1 SLC35D4 SLC38A10 SLC39A4 SLC47A1 SLC52A1 SLC5A10 SLC6A4 SLC8A1 SLC9A3 SLCO1B3 SLPI SLU7 SMAD1 SMAD2 SMAD4 SMAD5 SMAD7 SMARCC1 SMC3 SMO SMPD3 SMURF1 SMYD3 SMYD5 SNAI1 SNAI2 SNAP23 SNCA SND1 SNIP1 SNRK SNRPA1 SNRPB SNTB1 SNW1 SNX27 SOAT1 SOAT2 SOD1 SOD2 SORCS3 SOX17 SOX2 SOX21 SOX5 SOX6 SOX7 SP100 SP110 SP2 SP3 SP4 SPAG9 SPARC SPHK1 SPIB SPOCK1 SPOCK2 SPRED2 SPRING1 SPRY1 SPRY4 SPZ1 SQSTM1 SRCAP SRD5A1 SRGAP1 SRPK2 SRSF1 SRSF2 SRXN1 SSH1 SSRP1 ST13 ST6GALNAC1 ST6GALNAC2 ST8SIA1 STAR STARD3 STARD5 STAT5A STAT5B STAT6 STEAP1 STEAP3 STK11 STK16 STK3 STK40 STRAP STS STX12 STX2 SUCNR1 SUFU SULT1E1 SUMO1 SUMO2 SUMO3 SYF2 SYK SYNM TAB1 TACC3 TADA3 TAF4 TAFAZZIN TAL1 TAP1 TAPBP TBX5 TBXA2R TCF21 TCF4 TCIM TCL1A TCOF1 TCP1 TDRD3 TEAD2 TEAD3 TELO2 TENM1 TERF1 TESC TET1 TET2 TET3 TEX11 TFAP2A TFAP2C TFAP4 TFCP2 TFDP1 TFE3 TFF2 TFPI TFPI2 TFRC TGFB1 TGFB1I1 TGFB2 TGFBR1 TGFBR2 TGFBR3 TGM2 THAP11 THBS4 THRA THRB THY1 TIA1 TIAM2 TICAM2 TIFA TIMP1 TIMP2 TIMP3 TIMP4 TIRAP TLCD3A TMEM106B TMEM106C TMEM120A TMPO TMPRSS6 TMT1A TMT1B TMTC3 TNF TNFAIP2 TNFRSF18 TNFRSF1A TNFRSF8 TNFSF12 TNFSF13B TNFSF14 TNFSF15 TNIK TNK1 TOB1 TOB2 TOP3A TOPORS TP53 TP53INP1 TP63 TP73 TPPP2 TRAF2 TRAF3 TRAF4 TRAF6 TRAFD1 TRD TRERF1 TRG TRIM14 TRIM27 TRIM28 TRIM31 TRIM37 TRIM55 TRIM58 TRIM9 TRIP13 TRMT13 TRNAU1AP TROAP TRPC1 TRPV4 TRPV6 TRRAP TSC1 TSC22D1 TSC22D3 TSLP TSPO TSPYL2 TTC39B TTC5 TTYH1 TUBB3 TUBB4A TUBG1 TUSC3 TWIST2 TXN TXNIP TYMS TYRO3 TYROBP TYSND1 U2AF2 UACA UBA6 UBA7 UBD UBE2D3 UBE2E1 UBE2I UBE3A UBE4B UBQLN2 UBR5 UCHL1 UCP1 UGCG UIMC1 ULK4 UNC13D UPF2 URGCP USF1 USP13 USP19 USP2 USP21 USP26 USP28 USP35 USP36 USP42 USP7 VAMP3 VAV3 VCAM1 VCAN VCP VDR VEGFD VENTX VHL VIP VIPAS39 VLDLR VTN VWF WAPL WDR13 WDR48 WDR77 WDR82 WDTC1 WFDC1 WFS1 WNT16 WNT3A WNT5A WT1 WWTR1 XDH XIAP XPO1 XPO7 YBX1 YBX3 YEATS4 YES1 YOD1 YTHDF1 YTHDF2 YWHAB YWHAQ YY1 ZBED2 ZBP1 ZBTB16 ZBTB20 ZBTB33 ZBTB49 ZBTB5 ZBTB7C ZBTB8A ZC3H12A ZC3HAV1 ZDHHC2 ZEB1 ZEB2 ZFHX3 ZFP42 ZFYVE16 ZMIZ1 ZMIZ2 ZMPSTE24 ZNF106 ZNF148 ZNF202 ZNF276 ZNF282 ZNF32 ZNF322 ZNF346 ZNF365 ZNF395 ZNF451 ZNF507 ZNF768 ZUP1 ZYX
Column: 40478_2025_2112_MOESM6_ESM.xlsx-Upstream-Upstream_Regulator

Genes (2101): AADAC ABCA1 ABCB4 ABCB7 ABCC1 ABCC2 ABCG1 ABI1 ABL1 ABL2 ACAT1 ACAT2 ACER3 ACKR1 ACKR2 ACKR3 ACO1 ACOD1 ACOT12 ACOX1 ACSL1 ACTC1 ACTL6A ACTR2 ACVR1 ACVR1C ACVR2B ACVRL1 ADAM10 ADAM12 ADAM15 ADAM17 ADAMTS13 ADAMTS9 ADAMTSL2 ADAR ADCY1 ADCY2 ADCY3 ADCYAP1R1 ADGRE2 ADGRG1 ADH5 ADIPOQ ADIPOR2 ADM2 ADORA2A ADRA1A ADRA1B ADRA1D ADRA2A ADRA2B ADRB3 AEBP1 AFAP1 AFM AGER AGO3 AGO4 AGPAT1 AGT AGTR1 AHNAK AHR AIM2 AIP AIRE AKAP1 AKR1B1 AKT1 AKT2 ALDH1A2 ALKBH5 ALOX15 ALOX5 ALX3 ALYREF AMBN AMBRA1 AMD1 ANGPT1 ANGPT2 ANGPTL2 ANKS6 ANO1 ANP32E ANPEP ANTXR1 ANTXR2 ANXA1 ANXA2 ANXA5 ANXA7 AP1M1 AP2A2 APCS APEX1 APH1A API5 APLN APOA1 APOE APP AR AREG ARFGEF2 ARHGAP1 ARHGEF11 ARHGEF2 ARID1A ARID1B ARL6IP1 ARMC10 ARNT2 ASCL2 ASGR1 ATAD2 ATAD3A ATF1 ATF2 ATF3 ATF4 ATG5 ATG7 ATIC ATM ATOX1 ATP1A1 ATP2A2 ATP2B2 ATP6AP2 ATP6V1C2 ATP8A2 ATXN3 AVP AXL AZGP1 B2M B4GALNT1 BACE1 BACH1 BAG1 BAG2 BAIAP2L1 BAK1 BANF1 BANP BARX2 BAX BAZ1A BBLN BBS1 BCAP31 BCAR1 BCL11B BCL2 BCL2L1 BCL2L11 BCL3 BCL6 BCLAF1 BCOR BDNF BEST4 BGLAP BGN BHLHE40 BID BIRC5 BLACAT1 BLK BLM BMAL1 BMI1 BMP1 BMP10 BMP2 BMP4 BMP7 BMPER BMPR2 BOP1 BPIFB1 BRAF BRCA1 BRD2 BRD4 BRD7 BRIP1 BRMS1 BSG BSN BTK BTNL2 BTRC BUB3 BUD31 C1QA C1QTNF6 C3 C5 C5AR1 C9 CABLES1 CACNA1A CACNA1C CADPS2 CALCA CALCB CALCOCO1 CALML3 CALR CAMK4 CAMKK2 CAPN2 CAPN3 CARF CARM1 CASP3 CASP7 CASR CAT CAV1 CAV2 CAVIN1 CBFA2T3 CBFB CBL CBX1 CBX2 CBX5 CCBE1 CCDC12 CCDC62 CCDC88C CCK CCKAR CCKBR CCL11 CCL2 CCL20 CCL3 CCL5 CCN1 CCN2 CCN4 CCN5 CCNDBP1 CCNH CCNK CCR1 CCR2 CCT5 CD14 CD164 CD2 CD200R1 CD24 CD244 CD274 CD276 CD28 CD36 CD38 CD40 CD40LG CD44 CD47 CD5 CD74 CD81 CD83 CD99 CDC25B CDC42BPB CDC73 CDCA7L CDCP1 CDH1 CDH13 CDH17 CDH2 CDHR1 CDK19 CDK20 CDK5 CDK5R1 CDK5R2 CDK9 CDKN1A CDKN1B CDKN2A CDO1 CDT1 CEACAM1 CEBPA CEBPB CEBPD CELA1 CELA2A CERS2 CERS3 CERS4 CERT1 CETP CFLAR CFTR CGA CGAS CGGBP1 CHADL CHAF1A CHD4 CHD5 CHFR CHIT1 CHRM2 CHRM3 CHRM4 CHRNA4 CHRNA7 CHUK CIDEB CIITA CINP CIP2A CISH CITED1 CITED2 CLCA2 CLCN3 CLCN5 CLDN2 CLDN5 CLDN7 CLEC12A CLEC2D CLEC4A CLIC4 CLN3 CLPP CLTA CLTB CLTC CLU CLUH CMIP CMTM3 CMTR1 CNOT3 CNOT7 CNPY2 CNR1 CNR2 CNTF COL18A1 COL1A1 COL1A2 COL3A1 COL4A3 COL5A1 COL9A1 COLQ COMP COP1 COPS5 CORO6 COX6A2 CP CREB1 CREBBP CREM CRISP3 CRP CRTAP CSDE1 CSF1 CSF1R CSF2 CSF3 CSNK1A1 CSNK2A1 CST5 CTBP1 CTBP2 CTCF CTNNAL1 CTNNB1 CTNNBIP1 CTNND1 CTPS1 CTSB CTSG CTSK CTSS CUL3 CUL4B CUL9 CUX1 CX3CL1 CX3CR1 CXCL12 CXCR3 CXCR4 CXXC1 CXXC4 CYB561A3 CYBA CYBB CYFIP1 CYGB CYP19A1 CYP1A1 CYP27A1 CYP2C9 CYP2E1 CYP4A11 CYP7A1 CYP8B1 CYRIA CYRIB CYTL1 DAB2 DAB2IP DACH1 DACT3 DAG1 DAPK3 DAXX DCLK1 DCN DCSTAMP DDIT3 DDR1 DDR2 DDX17 DDX24 DDX25 DDX4 DDX5 DEF6 DEPTOR DGCR8 DHCR24 DHX29 DHX8 DHX9 DIAPH1 DICER1 DIO3 DIRAS2 DIRAS3 DKK1 DLL4 DLX1 DMD DMPK DNAH8 DNAJA2 DNAJA4 DNAJB4 DNASE1L3 DNASE2 DNMT1 DNMT3A DOCK8 DPH1 DPP9 DPY30 DPYSL2 DRD1 DRD2 DRD5 DSG2 DSTYK DUOX2 DUSP1 DUSP10 DUSP11 DYRK1A DYSF E2F1 EBF1 EBI3 ECM1 ECSCR ECSIT ECT2 EDN1 EDN3 EED EEF1G EEF2 EEF2K EFNA1 EFNA2 EFNB2 EGF EGFL6 EGFR EGLN1 EGR1 EGR2 EGR3 EHD1 EHMT1 EHMT2 EID2 EIF2A EIF2AK2 EIF2AK3 EIF2AK4 EIF2B1 EIF2B5 EIF3A EIF4B EIF4E EIF4EBP1 EIF4EBP2 EIF4H ELAVL1 ELF3 ELF5 ELK1 ELK3 ELL ELOA ELOVL2 ELOVL3 ELOVL6 EMP2 ENAH ENG ENKUR EP300 EPAS1 EPCAM EPHA2 EPHA4 EPHB4 EPHX2 EPO EPOR ERBB2 ERBB3 ERBB4 ERCC1 ERCC4 ERCC6 ERG ERMN ERN1 ERO1A ERVW-1 ESR1 ESR2 ESRRA ETS1 ETS2 ETV1 ETV3 ETV4 ETV5 ETV6 ETV7 EXO1 EXOC3L1 EXOSC3 EXT1 EZH2 F10 F2 F2R F2RL1 F2RL3 F3 F7 FAAH FABP3 FABP4 FADD FAM117B FAM3B FANCA FANCC FANCD2 FAR1 FAS FASLG FASN FASTKD4 FAT1 FBN1 FBXL12 FBXL17 FBXL5 FBXO25 FBXO31 FBXO4 FBXO45 FCGR2A FDX1 FDX2 FDXR FECH FERMT2 FEV FFAR3 FGF1 FGF10 FGF19 FGF2 FGF21 FGF4 FGF7 FGFR1 FGFR2 FGFR3 FGFR4 FGL1 FH FHIT FHL2 FILIP1 FKBP10 FKBP5 FKBPL FLCN FLI1 FLNA FLOT1 FLT1 FLT3 FN1 FOLR1 FOS FOSB FOSL1 FOSL2 FOXA1 FOXA2 FOXC1 FOXD3 FOXF1 FOXF2 FOXM1 FOXO1 FOXO3 FOXO4 FOXP3 FOXQ1 FRMD6 FSCN1 FSTL1 FTH1 FTMT FTO FUS FUT8 FZD7 FZD8 FZD9 GAB1 GAB3 GABARAP GABARAPL1 GABARAPL2 GADD45G GALNS GALR1 GALR2 GAN GAPDH GART GAS2 GAS2L3 GAS6 GAST GATA1 GATA2 GATA3 GATA4 GATA6 GBP2 GBP3 GCH1 GDF11 GDF15 GDF2 GDNF GFAP GFI1 GFM1 GFPT2 GFRA1 GFRA2 GH1 GH2 GHR GHRH GHRL GHSR GIP GJA1 GLA GLB1 GLI1 GLI2 GLI3 GLIPR2 GLIS1 GLIS2 GLO1 GLUD1 GLUL GNA13 GNA14 GNA15 GNAI2 GNAQ GNAS GNB1 GNB2 GNL3L GNMT GNRH1 GOLM1 GPAM GPBAR1 GPC3 GPC6 GPD1 GPER1 GPI GPLD1 GPNMB GPR132 GPR151 GPR174 GPR4 GPRC6A GPS2 GPX1 GRB10 GRIN1 GRN GRPR GSE1 GSK3B GSN GSR GSTO1 GTF2I GTPBP4 H1-2 H2AZ1 HAPLN1 HAS3 HASPIN HAVCR1 HBB HBEGF HBP1 HCN1 HCRT HDAC1 HDAC2 HDAC3 HDAC4 HDAC6 HDAC7 HDAC8 HECTD2 HERC5 HES6 HEXIM1 HFE HGF HHEX HIF1A HIP1 HIPK2 HJURP HLA-A HMG20A HMGA1 HMGA2 HMGB1 HMGXB4 HMMR HMOX1 HNF1B HNF4A HNRNPD HNRNPF HNRNPK HNRNPL HNRNPLL HNRNPU HOOK3 HOXA1 HOXA10 HOXA3 HOXA4 HOXA5 HOXA7 HOXA9 HOXB13 HOXC6 HOXD3 HP1BP3 HPGD HPS1 HRAS HRG HSD11B1 HSF1 HSP90AA1 HSPA9 HSPG2 HTR1A HTT HUWE1 ICAM1 ID1 ID2 ID3 ID4 IDH1 IDH2 IFI16 IFI30 IFIH1 IFITM3 IFNA14 IFNA2 IFNA4 IFNAR1 IFNAR2 IFNB1 IFNE IFNG IFNGR1 IFNL1 IFNL2 IFNL4 IFNLR1 IGF1 IGF1R IGF2 IGF2BP1 IGF2BP2 IGF2BP3 IGFALS IGFBP1 IGFBP2 IGFBP3 IGFBP4 IGFBP5 IGFBP7 IKBKB IKBKE IKBKG IKZF1 IKZF2 IKZF3 IKZF4 IL10 IL10RA IL11 IL12A IL12B IL13 IL13RA2 IL15 IL15RA IL17A IL17F IL17RA IL19 IL1A IL1B IL1R1 IL1RN IL2 IL21 IL22 IL25 IL27 IL2RG IL3 IL33 IL36G IL4 IL5 IL6 IL6R IL6ST IL7 ILF3 ILK ILKAP IMMP2L IMMT ING3 ING5 INHBA INHBB INPP5D INS INSIG1 INSR INTS11 IPMK IQGAP1 IQGAP2 IRAK1 IRAK4 IREB2 IRF1 IRF2 IRF2BP2 IRF3 IRF4 IRF5 IRF7 IRF8 IRF9 IRGM IRS1 IRS2 ISCU ISG15 ITGA11 ITGA2 ITGA3 ITGA5 ITGA7 ITGA9 ITGAV ITGB1 ITGB3 ITGB4 ITGB8 ITK ITPR2 ITPRID2 JADE1 JAG1 JAK1 JAK2 JAM3 JARID2 JAZF1 JMJD1C JPT2 JUN JUNB JUND KAT2B KAT7 KCNIP3 KCNJ10 KCNJ12 KCNK13 KCTD9 KDM1A KDM3B KDM4A KDM4D KDM5B KDM6B KDM7A KDR KEAP1 KHDRBS2 KHSRP KIF1B KIF23 KIF4A KIT KITLG KL KLB KLF10 KLF11 KLF16 KLF17 KLF2 KLF3 KLF4 KLF5 KLF6 KLF7 KLF8 KLHL2 KLHL42 KLK10 KLRC2 KMT2A KMT2D KMT5A KNG1 KRAS L2HGDH L3MBTL1 LACTB LAMA1 LAMA2 LAMA4 LAMA5 LAMB1 LAMC1 LAMP2 LAPTM5 LCAT LCK LCN2 LCP2 LDB1 LDB2 LDHA LDLR LEF1 LEP LEPR LETMD1 LGALS1 LGALS3 LGALS3BP LGALS9 LIF LILRB1 LIN28A LIN28B LIPA LIPE LIPG LLGL2 LMNB1 LMO2 LOXL2 LPIN1 LPL LRBA LRP1 LRP1B LRP2 LRP6 LRPAP1 LRRK2 LSS LTB4R LTBR LUM LYL1 LYN MACC1 MACROH2A1 MAD2L2 MAF MAFA MAFB MAFG MAFK MAGEA4 MAML1 MAOA MAP2K1 MAP2K3 MAP2K4 MAP2K6 MAP2K7 MAP3K1 MAP3K14 MAP3K5 MAP3K7 MAP3K8 MAPK1 MAPK11 MAPK12 MAPK13 MAPK14 MAPK3 MAPK7 MAPK8 MAPK8IP1 MAPK8IP2 MAPK9 MAPKAP1 MAPKAPK2 MAPT MAS1 MAT2A MAT2B MAVS MAX MBD2 MBD5 MBTD1 MCAM MCF2 MCF2L MCTS1 MDK MDM2 MDM4 MECP2 MED15 MED6 MEF2A MEF2C MEF2D MEIS1 MELK MEN1 MEOX2 MET METTL1 METTL16 METTL3 METTL4 MEX3A MEX3C MFSD2A MFSD8 MGA MGAT1 MGAT4A MGAT5 MGLL MIA MID2 MIF MITF MKNK1 MKNK2 MLC1 MLST8 MLX MLXIP MLXIPL MMP1 MMP12 MMP14 MMP2 MMP9 MNT MOAP1 MOG MORC2 MRAS MRGPRX1 MRGPRX3 MRTFA MRTFB MS4A1 MSC MSI1 MSI2 MSRA MST1 MST1R MSTN MTDH MTO1 MTOR MTTP MUC1 MUC4 MUCL1 MVP MYB MYBL2 MYC MYCN MYD88 MYF6 MYH11 MYH9 MYL2 MYLIP MYO6 MYOC MYOCD MYOD1 MYOG MYT1 MZB1 N4BP2L2 NAB2 NAE1 NAGLU NAMPT NASP NBN NCAPG NCF1 NCF2 NCOA1 NCOA2 NCOA3 NCOA4 NCOR1 NCOR2 NCSTN NDRG1 NDRG3 NDUFA13 NDUFAF3 NDUFS1 NEDD4 NEDD9 NEK4 NEK8 NELFB NET1 NEU3 NEUROG3 NF2 NFAT5 NFATC1 NFATC2 NFATC4 NFE2L2 NFIC NFIX NFKB1 NFKB2 NFKBIA NFKBIB NFYA NFYB NGF NGFR NGLY1 NHERF2 NHLH2 NIBAN2 NKAP NKX2-3 NKX3-1 NLRC5 NLRP12 NLRP3 NLRX1 NME1 NME3 NOC2L NODAL NONO NOP58 NOS1 NOS2 NOS3 NOSTRIN NOTCH1 NOTCH2 NOTCH3 NOX4 NPC1 NPM1 NPPA NPR1 NQO1 NQO2 NR0B1 NR0B2 NR1H2 NR1H3 NR1H4 NR1I2 NR1I3 NR2E1 NR2F1 NR3C1 NR3C2 NR4A1 NR4A3 NR5A2 NRAS NRF1 NRG1 NRG4 NRP1 NSA2 NSD1 NSD2 NSD3 NSRP1 NSUN6 NTN4 NTRK1 NTRK2 NTSR1 NUAK1 NUBP1 NUDT22 NUMB NUP98 NUPR1 OCLN OGA OGT OLA1 OLIG2 OLR1 OPRK1 OR51E1 ORAI1 ORAI3 ORMDL3 OSBPL8 OSM OSMR OVOL1 OVOL2 OXT P2RX4 P2RY1 P2RY2 PADI2 PAF1 PAFAH1B1 PAK1 PAK2 PAK4 PALLD PANX1 PAPPA PARP1 PARP10 PARP14 PARP3 PARP9 PARVA PAWR PAX3 PAX5 PAX7 PBX1 PBX3 PCBP4 PCSK9 PCYT1A PCYT2 PDE3A PDE4A PDE6B PDE8A PDGFB PDGFC PDGFRA PDGFRB PDIA3 PDK1 PDLIM1 PDLIM2 PDPK1 PDX1 PDYN PDZD2 PEAR1 PECAM1 PELP1 PEMT PER1 PER2 PES1 PEX14 PEX2 PEX5 PF4 PFKFB4 PFN1 PGAM1 PGR PHF6 PHIP PIAS2 PIAS3 PIEZO1 PIK3C3 PIK3CA PIK3CG PIK3R1 PIK3R2 PITX2 PIWIL4 PKIA PKM PKNOX2 PLA2G2D PLA2G6 PLA2R1 PLAC1 PLAC8 PLAT PLAU PLAUR PLCB1 PLCG1 PLCG2 PLEC PLG PLIN1 PLIN2 PLK1 PLK2 PLK4 PLN PLOD1 PLPP3 PLSCR1 PLXDC2 PML PMP22 PMS2 PNO1 PNPLA2 PNPLA7 PNPT1 POLDIP2 POLDIP3 POLE2 POLG2 POLR2A POLR2M POLR3G POMC PON1 POR POU2AF1 POU2F1 POU4F1 POU5F1 PPARA PPARD PPARG PPARGC1A PPIB PPM1A PPM1D PPM1E PPP1CC PPP1R13L PPP1R18 PPP2CA PPP2R5E PPP3CA PPP3CB PPP5C PRDM1 PRDM16 PRDM4 PREB PRELID1 PREX1 PRKAA1 PRKAA2 PRKACA PRKAG3 PRKAR1A PRKCA PRKCB PRKCD PRKCE PRKCH PRKCI PRKCQ PRKCZ PRKD1 PRKDC PRKG1 PRKN PRL PRMT1 PRNP PROCR PROK2 PROX1 PRPF19 PRR11 PSEN1 PSEN2 PSMB11 PTBP1 PTBP3 PTEN PTGER2 PTGER4 PTGES PTGES2 PTGS2 PTH PTHLH PTK2 PTOV1 PTP4A1 PTPMT1 PTPN11 PTPN22 PTPN23 PTPN3 PTPN6 PTPRC PTPRCAP PTPRF PTPRU PTS PTTG1 PTTG1IP PURA PXDN PYGL QKI RAB11FIP1 RAB7A RABGEF1 RAC1 RAC2 RAC3 RACK1 RAD21 RAD51 RAD9A RADIL RAF1 RAG2 RAI1 RAI14 RALA RALGDS RAMP3 RANBP10 RANBP2 RANBP3L RARA RARB RARG RASSF1 RASSF5 RASSF7 RB1 RB1CC1 RBBP8 RBCK1 RBM17 RBM20 RBM5 RBMS1 RBP3 RBPJ RC3H1 RCE1 RCN3 RDH16 RECK REL RELA RELB RELN REM2 RET RETN RETNLB RFFL RFX5 RFXAP RGMA RGS10 RGS14 RGS2 RHBDD1 RHO RHOA RHOBTB2 RICTOR RIGI RIMS2 RING1 RIPK2 RLIM RNASEH2A RNASEH2B RNASEL RND3 RNF126 RNF144B RNF187 RNF31 RNF5 RNMT ROCK1 ROCK2 ROR1 ROR2 RORA RPL37 RPL9 RPLP0 RPRD1A RPS19 RPS4Y1 RPS6KA2 RPS6KB1 RPSA RPTOR RRAS2 RRP15 RSL1D1 RTCB RUNX1 RUNX2 RUNX3 RXRA RXRB RXRG S100A12 S100A4 S100A8 S100A9 S100B S1PR1 S1PR3 S1PR4 SAFB SAFB2 SALL2 SALL4 SAMSN1 SAR1B SASH1 SAT1 SATB1 SAV1 SBDS SCAP SCARB1 SCD SCGB1A1 SCLY SCML2 SCN1A SCNN1A SCP2 SELENOK SELP SELPLG SEMA3D SEMA5A SEMA6C SEMA7A SENP1 SENP3 SEPTIN5 SERPINA1 SERPINA3 SERPINA6 SERPINB7 SERPINC1 SERPINE1 SERPINF1 SERPINH1 SERTAD1 SETD2 SETDB1 SF1 SF3B4 SFMBT1 SFRP1 SFRP4 SFTPA1 SGO2 SGPL1 SGTA SH2B3 SH3GL1 SH3TC2 SHC1 SHH SIAH1 SIAH2 SIGLEC8 SIGMAR1 SIM1 SIN3A SIN3B SIPA1 SIRT1 SIRT2 SIRT4 SIRT6 SIX2 SKIL SKP2 SLC12A6 SLC13A5 SLC15A4 SLC19A1 SLC1A5 SLC22A5 SLC25A13 SLC29A1 SLC2A1 SLC2A4 SLC35D4 SLC39A8 SLC48A1 SLC9A3 SLC9A9 SLPI SMAD1 SMAD2 SMAD3 SMAD4 SMAD5 SMAD7 SMARCA4 SMARCA5 SMARCB1 SMARCC1 SMC1A SMC3 SMO SMOC2 SMPD1 SMPD3 SMURF2 SNAI1 SNAI2 SNCA SNED1 SNRK SNRPA SNRPA1 SNTB1 SNW1 SOCS1 SOCS2 SOCS3 SOD1 SORL1 SOX11 SOX17 SOX2 SOX4 SOX6 SOX7 SOX9 SP1 SP100 SP110 SP2 SP3 SP4 SPAG9 SPARC SPDEF SPHK1 SPHK2 SPI1 SPIB SPNS2 SPOCK1 SPOCK2 SPOP SPP1 SPR SPRED2 SPRING1 SPRY1 SPRY2 SPRY4 SPZ1 SQSTM1 SRC SRCAP SREBF1 SREBF2 SRF SRGAP1 SRPK2 SRSF1 SRSF2 SSB SSH1 SSRP1 SSTR2 ST3GAL4 ST6GAL1 ST6GALNAC1 ST6GALNAC2 ST8SIA1 ST8SIA2 STAG2 STAMBP STAP2 STAR STARD3 STARD5 STAT1 STAT2 STAT3 STAT4 STAT5A STAT5B STAT6 STEAP1 STIM1 STING1 STK24 STK26 STK38L STK40 STMN1 STS STX12 STX6 STXBP4 SUCNR1 SUMO2 SUMO3 SUPT16H SURF4 SUZ12 SYF2 SYK SYNCRIP SYNM SYVN1 TAB1 TAF4 TAFAZZIN TAL1 TAP1 TARDBP TASL TBK1 TBP TBX3 TBX5 TCF12 TCF20 TCF21 TCF3 TCF4 TCF7L2 TCL1A TCOF1 TEAD4 TEK TELO2 TERF1 TERT TESC TET2 TET3 TEX11 TFAP2A TFAP2C TFAP4 TFEB TFPI2 TFRC TGFA TGFB1 TGFB1I1 TGFB2 TGFB3 TGFBR1 TGFBR2 TGM2 THAP11 THBS1 THPO THRA THRAP3 THRB THY1 TIA1 TIAM2 TICAM1 TICAM2 TIMP1 TIMP2 TIMP3 TINCR TIPE2 TLCD3A TLE3 TLL1 TLN1 TLN2 TLR2 TLR3 TLR4 TLR7 TLR9 TMEM106B TMEM120A TMPRSS6 TMT1A TMT1B TNF TNFAIP2 TNFAIP6 TNFAIP8 TNFRSF11A TNFRSF1A TNFRSF1B TNFRSF8 TNFSF10 TNFSF11 TNFSF12 TNFSF13B TNFSF15 TNFSF9 TNIP1 TNK1 TOB2 TOP3A TOPBP1 TOPORS TP53 TP53INP1 TP63 TP73 TPH1 TPH2 TRA TRAF2 TRAF3 TRAF6 TRB TREM2 TRERF1 TREX1 TRG TRIM13 TRIM14 TRIM2 TRIM21 TRIM24 TRIM25 TRIM29 TRIM31 TRIM32 TRIM36 TRIM37 TRIM38 TRIM5 TRIM50 TRIM66 TRIM67 TRIP13 TRMT13 TRNAU1AP TRPA1 TRPC1 TRPC3 TRPM3 TRPV1 TRPV4 TRRAP TSC1 TSC2 TSLP TSPAN10 TSPAN14 TSPAN15 TSPAN17 TSPAN33 TSPAN5 TSPO TSPYL2 TTC39B TTC5 TUBB3 TUBB4A TUSC3 TWIST1 TWIST2 TXN2 TXNDC5 TXNIP TXNRD1 TYK2 TYR TYRO3 TYROBP U2AF2 UBA1 UBA6 UBA7 UBAP1 UBD UBE2D3 UBE2E1 UBE2E2 UBE3A UBE4B UBR5 UCHL1 UCP1 UIMC1 UNG URGCP USF1 USF2 USP18 USP20 USP22 USP28 USP35 USP37 USP42 USP7 USP8 UTS2R VAV3 VCAM1 VCAN VCP VDR VEGFA VEGFC VEGFD VENTX VHL VIM VIP VPS18 VTN WAPL WDR13 WDR4 WDR82 WFS1 WNT1 WNT16 WNT3A WNT4 WNT5A WNT5B WT1 WWTR1 XBP1 XDH XIAP XPO1 XPO7 XRCC5 YAP1 YBX1 YBX3 YEATS4 YES1 YTHDF1 YTHDF2 YWHAQ YY1 ZBED2 ZBP1 ZBTB10 ZBTB16 ZBTB17 ZBTB18 ZBTB49 ZBTB5 ZBTB7C ZBTB8A ZC3H11A ZC3H12A ZC3H12C ZC3HAV1 ZEB1 ZEB2 ZFHX3 ZFP36 ZFPM1 ZFYVE16 ZG16B ZIC1 ZIC2 ZMPSTE24 ZNF106 ZNF140 ZNF148 ZNF202 ZNF276 ZNF281 ZNF322 ZNF346 ZNF365 ZNF395 ZNF503 ZNF507 ZNF598 ZUP1 ZYX
Column: 40478_2025_2112_MOESM7_ESM.xlsx-Upstream-Upstream_Regulator

Paper: PMC12461976 (part 2 of 2)
